Paper: PMC10322580
Source: Rummagene, which extracts columns of genes from supplementary tables. Genes are given as human symbols even where the study used another organism, and not in the table's order.

Column: 4522045.f1.txt--Gene_Symbol
Caption: Supplementary 1: The top 100 PTGES3-correlated genes identified using Gene Expression Profiling Interactive Analysis 2 database  Click here for additional data file
Genes (96): NUSAP1 KRR1 PSMD14 HAT1 SENP1 KPNA4 TDG RXYLT1 TWF1 CCNB2 PRIM1 TRA2B SHMT2 COMMD2 DENR RAN PWP1 RAD51 SRSF3 UBE2N ATXN7L3B GMPS NEMP1 RAB21 NACA PRKAG1 XRCC5 SGO1 MRPL42 HNRNPC TCP1 MRPL3 CNOT9 FAABTP ATP5F1B TBC1D15 RRM2 TMPO DDX47 EIF2S2 RAP1B RPAP3 PCBP2 DIABLO RACGAP1 PPP1CC RAD51AP1 SMNDC1 FBXO45 XPOT TUBA1B RLIG1 SARNP FBXO5 NABP2 PPHLN1 H2AZ1 PA2G4 CKS1B HCCS RFC5 VTA1 MAD2L1 CCDC59 NUP37 KANSL2 PSMD12 RNF41 MAPRE1 UNG CCNB1 NAA50 OIP5 CNBP TMEM106C ATF1 DCUN1D1 TUBA1C NMD3 NCAPG CS VPS33A CCNA2 CACYBP YWHAQ NEK2 SLBP GPN3 CDK2 CIP2A USP45 COPZ1 TIMELESS LARP4 GTF2H3 CCT4
